Paper: PMC11110362
Gene lists read by software from the paper's tables and supplementary files (Rummagene). Names were converted to human gene symbols, whatever the organism studied; row order is not kept.

Column: 12864_2024_Article_10394.nxml-Table_1-Gene_Name
Genes (6): MITF, MC1R, TYRP1, TYR, GAPDH, DCT
